Paper: PMC8275070
Source: Rummagene, which extracts columns of genes from supplementary tables. Genes are given as human symbols even where the study used another organism, and not in the table's order.

Column: Table_2.XLSX-Sheet1-Unnamed_0
Caption: shown in Supplementary Figure 3; the genes for each cluster are listed in the **Supplementary Table 2**  The genes of each cluster  Click here for additional data file
Genes (691): TXNIP, ACTA2, PKIG, CYBA, INHBA, THY1, ZNF395, CCNI2, DPYSL2, MT-CO2, DDIT4, RPL36A, PLAT, NBL1, TGFBR2, LAPTM5, TSPO, IFITM1, VAMP5, UBC, ZYX, LRRC59, CALD1, LAMB2, IL6, C1R, ARPC1B, ARPC2, MT-CO3, PLAC9, AKR1C1, NDUFA1, POLR2L, C3, THBD, COX6C, UQCRQ, ADH1B, ESAM, LIF, RPL23, CDKN1A, MYO1B, RTRAF, CALU, LEP, FCGBP, UBL5, EMP1, LYZ, AP2S1, PLA2G2A, AOC3, C1QB, LAMA4, HNRNPC, RPL35A, PMEPA1, FTH1, GLRX, UQCR11, CCDC80, SERPINB2, EHD4, UAP1, RPSA, COL1A2, EEF1B2, RDH10, HSPG2, NID1, FGF7, RPLP2, CKAP4, FUNDC2, DSTN, FBLIM1, MFAP5, CLU, BACE2, YWHAH, RPL5, PRELP, MT-CO1, SORBS1, FLNA, ATP5F1E, NREP, ECSCR, FABP5, S100A16, SDF2L1, SLCO2B1, SAA1, ARHGDIB, SYNPO, SERPINA1, MYL12A, NDUFAB1, UBE2S, CFD, COL8A1, VIM, TGM2, IGFBP7, IGFBP4, AQP1, RPS27A, NHERF2, VCP, SEC61B, CEBPB, CLMP, OST4, SERPINA3, LSM7, RPS8, CCN1, ITGB5, HLA-DRB1, CYP1B1, ATP5F1B, S100A10, C1QBP, LDHB, SLC2A1, DCN, COL5A2, THBS1, IL32, GRN, RPL39, CTSB, TUBB4B, ATP5MK, MT-ATP6, LRP1, COL5A3, COXFA4, PTGES, CEBPD, SELENOW, TMSB4X, PNP, FAM43A, COX4I1, RPS6, TIMM13, UBE2J1, COL6A2, RPS13, SLC11A1, FKBP1A, CXCL2, TUBB1, OGN, CYBB, SOD2, TYROBP, SVIP, LRRC32, COL15A1, ITGA8, HLA-DPA1, PFN1, RPS28, VWA1, TREM1, MRPL33, S100A9, SPRY1, NAMPT, SOD3, LGALS1, ADM, SPARCL1, PPIB, MT1M, PDGFB, CXCL3, UGDH, C1orf54, SRP14, NOP10, COL14A1, GPAM, RPS18, YBX1, VSIG4, HNRNPA1, RBPMS, FSCN1, RGS3, PLTP, NPDC1, CLIC4, RPS12, NUPR1, SCD, SLC25A37, TFPI2, HBA2, PHLDA2, LGMN, SERPINE1, SERPINE2, STEAP2, RGCC, PCOLCE2, MARCO, EMILIN1, CCNI, NME1, NDUFAF3, CXCL12, PTX3, ITGB1, ATP5ME, DYSF, RPL37, ADAMTS1, TUBA1A, RAI14, HINT1, PTGS1, GADD45B, TMA7, TAGLN2, TPM3, CD44, COL3A1, RPS2, EFEMP1, CRISPLD2, CTSL, ADAM15, ENO1, EIF5A2, SEM1, ALPL, PDCD5, UBE2K, SNRPG, HNRNPA2B1, EMP3, DUSP1, RFLNB, GUK1, MRPL17, PTBP1, ZEB2, BGN, HSBP1, BCL6B, SNRPD1, CALM1, IER3, IGFBP2, RNF149, CSF3R, C1QC, COL18A1, C1QTNF1, TIMP3, ZFP36L1, APLNR, ERH, SRGN, ECE1, NNMT, CCL2, DLL4, MARCKSL1, NES, SPP1, FAM20C, H2AZ1, EIF4A1, ADIRF, MTHFD2, PRSS23, ANTXR1, APOLD1, HSPE1, ITGA6, EIF3I, SRM, TNFRSF12A, STC1, HTRA1, COL6A3, RANBP1, YBX3, RPL35, ACVRL1, MMP2, PECAM1, RPL38, CCL14, ITM2B, LBP, NECTIN2, TUBB6, ALDH1A3, C1S, DNAJA1, SELENOH, PGAM1, TGFBI, S100A4, KREMEN1, ANPEP, MSR1, COXFA4L2, SEMA3C, CD163, SPON1, IL1R1, RPL22L1, BASP1, ERRFI1, PLN, CD68, PPP1CB, RPL28, BMP2, CTSZ, FKBP5, CCDC3, PDLIM3, SELENON, SERPINH1, GGT5, RARRES1, ADAMTS4, EHD2, DIPK2B, COL1A1, RPS26, IL11, LUM, MAFB, LOX, CTSD, PPIA, FRZB, GLUL, TUBB, RRM2, MPZL2, MYH11, RPL41, PNRC1, MARCKS, FYB1, THBS2, DUSP11, AKR1C3, UQCRH, TYMP, FTL, CALCRL, IFI27, ICAM2, COTL1, RPS7, PSMA2, LTBP1, RPS15A, BTF3, FLT1, ID3, PIM3, NPM1, PDIA3, MFGE8, ADGRL4, FOSB, PTP4A3, TIMP1, ALOX5AP, SERPINF1, FBLN2, CD14, HTRA3, NOTCH3, C11orf96, PTGS2, HLA-C, SNRPB, SLC25A5, SGK1, GNG5, RGS5, CFH, CST3, FCGR3A, ITGA5, PALM2AKAP2, RPL32, INMT, FOS, CHI3L1, ZFP36, SOX18, RPL4, CLDN5, HYAL2, GJA1, PSAP, STAB1, COX6A1, GSN, CTHRC1, ITGA2, RPS10, GNG11, EIF4EBP1, PDLIM1, PODXL, CP, ARPC3, ACSL4, SULF2, C1QA, HMGB1, PDPN, CDK2AP1, HBB, EIF5A, ANGPTL4, PGF, MT-ND1, GPX3, ENG, RPS23, MT1F, CD248, PLPP1, DDX21, ATP1B3, POMP, ROBO4, EMCN, PPP1R14B, HSPA5, CTSC, SEC61G, SNAI2, AFAP1L1, IFI30, ATP6V0B, DYNLL1, PRG4, SUSD2, PDIA6, COL4A1, HSPD1, CCN3, HAS2, PI15, GAPDH, PLOD2, TMED9, ACKR3, STEAP4, HGF, G0S2, SERPING1, JAG1, MFAP4, HIF1A, TSPAN13, SAA2, MANF, CTSS, IGFBP5, HLA-B, RAMP2, ITGAV, ARPC5L, MGLL, NR4A1, PLVAP, GPR4, CD93, FASN, TPM4, ACTG1, VWF, GYPC, PGK1, KPNA2, MPRIP, NDRG1, NEK7, RBP4, EMP2, EGR1, SERPINA11, PRDX1, SLC39A14, TIE1, MCAM, GNAI2, SLC20A1, SH3BGRL3, ATP5MF, ID2, RPL17, FLNB, ACTN1, SSR3, CD276, PTGIS, MT-ND3, TSC22D1, FABP4, APOD, CSTB, HLA-DRA, VCAN, RHOB, COX7B, MSN, SLC3A2, RPS19, SAT1, RPL37A, MGST1, RNASE1, S100A8, SULF1, TM4SF1, A2M, EGFL7, RPS25, YWHAG, MT-ND2, RPLP0, LAPTM4B, PLXND1, MT-ATP8, PXDN, F13A1, MCL1, NID2, RPS29, ADGRF5, SRSF2, TIMP2, FGL2, TUBA1B, WSB1, ANXA6, RNASE11, DKK3, IL33, AEBP1, COX7C, CIRBP, MT1E, MT-ND4L, TXN, RPS24, CD59, HILPDA, RPS3, CDH5, S1PR1, GFPT2, ELL2, RPS27, NICOL1, FBLN1, WDR1, PLAU, CSPG4, RASIP1, RHOC, PRELID1, CCN5, MT1X, HSPA8, CLIC1, RSPO3, COL4A2, LAIR1, APOE, CYCS, CXCL5, RPL27, CD151, ACTB, FSTL1, ADAMTS9, TNC, CRIP2, TOMM5, RPS21, SAMHD1, ATP5MG, FCER1G, CDC37, CPE, KDELR2, ROMO1, TMSB10, MYH10, EIF4A2, HLA-DPB1, DNAJC15, NRGN, MGST2, MYDGF, PRRX1, GJA4, SLIRP, TAGLN, FMOD, MT-CYB, CCL21, IFITM3, FBN1, TPM2, RAN, HAS1, CCN2, CAV1, MEDAG, POSTN, TUBA1C, SELENOP, ANXA1, LTBP2, LCP1, FMO2, MYL9, VEGFA, S100A6, MT2A, CCT5, DBI, FIBIN, CCT2, RPL7A, SPARC, GAS6, RPL6, MYL12B, IFITM2, CALR, RPL31, ANXA11, LTBP4, HSP90AA1, RARRES2, HBA1, IGFBP3, MT1G, CD99, MGP, NHP2, SNRPE, SEMA3F, COL5A1, ITGB2, NME2, ADSS1, NAA38, TLE5, MRPL52, TP53I11, TNS1, ADAMTS5, SURF4, PSMA7, DEPP1, GASK1B, ETS1, CFL1, ETS2, CD74, FN1, RPL27A, SERF2, VASP, RPL26, EGLN3, STEAP1, INSIG1

Column: Table_2.XLSX-Sheet1-gene
Caption: shown in Supplementary Figure 3; the genes for each cluster are listed in the **Supplementary Table 2**  The genes of each cluster  Click here for additional data file
Genes (682): NR4A1, SPARC, ACSL4, RPS12, RANBP1, NID1, LRRC59, SERPINA1, GJA1, IGFBP7, ECE1, SLC39A14, COXFA4, FTL, DEPP1, PRELID1, TIE1, COL5A1, ATP1B3, MT-CO1, IGFBP5, HTRA1, GPR4, TSPO, FAM43A, BCL6B, COL6A3, MYH10, FGL2, IER3, PPP1R14B, RPL36A, NREP, RHOC, RPL5, GJA4, ATP5ME, POMP, CSTB, PHLDA2, MFAP5, TPM4, UBE2S, ATP5MF, CLIC1, POSTN, CST3, TSC22D1, TUBB4B, TP53I11, VCAN, RPS25, IL6, EMILIN1, CLMP, GADD45B, C1QB, RPL27, HAS2, MT1F, CCN2, SNAI2, TXNIP, CSF3R, CD163, RPL4, RPS19, SPON1, MT1G, RPS27A, IFI27, IGFBP3, MFAP4, NDUFA1, COX4I1, CEBPB, COL18A1, HTRA3, APLNR, RPS2, SLCO2B1, SNRPE, FUNDC2, ID2, LRP1, PDCD5, SSR3, ATP6V0B, PCOLCE2, ETS2, EMP2, MPZL2, HSPA8, MT1E, SLC25A37, MSR1, EIF3I, TXN, RAN, HILPDA, PPIA, ITGA2, HSPG2, UQCRH, C1QBP, NDUFAB1, CRIP2, NOTCH3, VWA1, RARRES1, LEP, TIMP3, PLVAP, ID3, EMP1, AP2S1, ANXA6, APOE, SLC11A1, COL1A1, TMSB10, CFD, CDK2AP1, TGFBI, SEMA3F, GAPDH, SELENOP, ECSCR, STEAP4, BASP1, COL4A2, CD276, SORBS1, RPSA, TAGLN2, RPS28, CTSB, NRGN, GYPC, SERPING1, SELENOW, YBX3, SPARCL1, PDPN, ICAM2, MYL12B, TSPAN13, STEAP2, DDX21, RPL37A, CYCS, EMCN, CALM1, HLA-B, MARCO, TYROBP, CHI3L1, SYNPO, C1S, RBP4, GLRX, MYL9, MYH11, MCL1, DLL4, PNRC1, RPL27A, DBI, ZFP36L1, SELENOH, RSPO3, UQCRQ, C1QA, ZNF395, ROMO1, GLUL, MT-ATP6, RNF149, G0S2, PODXL, OST4, SRP14, CCN5, SERPINH1, RGS3, CD68, ATP5MG, SEMA3C, GNAI2, HGF, MT-CYB, RPS13, ACTA2, PDLIM1, ITGA5, RPS10, NEK7, HBB, PLAT, MGST1, CD99, NME2, ARPC3, EIF5A, CDKN1A, TMA7, MT-ND3, COX7C, CCT5, IFITM2, DIPK2B, SAMHD1, MT-CO3, LRRC32, ADM, LCP1, COL1A2, SRGN, THBS1, CEBPD, PTGIS, SPP1, CDC37, FBLN2, LDHB, NOP10, RASIP1, FSTL1, SRSF2, NECTIN2, PALM2AKAP2, RPL35, DDIT4, VEGFA, CTHRC1, INHBA, PI15, CYBB, THBS2, PDLIM3, S100A8, HINT1, ZEB2, FOSB, UQCR11, TNS1, PKIG, FAM20C, FRZB, COTL1, NNMT, ANXA1, PLPP1, COXFA4L2, IL32, PRRX1, VASP, SGK1, FABP4, RPL23, CXCL3, CXCL5, COL5A3, YBX1, ITGB2, DSTN, FCGR3A, FN1, PLN, RPS21, MT1X, UBE2J1, SLC25A5, SLIRP, RPL31, PSAP, SNRPD1, LBP, HNRNPA1, TM4SF1, ALOX5AP, C1R, EGLN3, S100A16, ZYX, LAMA4, GAS6, CALR, ATP5MK, VIM, PMEPA1, AEBP1, SERPINE2, SLC2A1, TLE5, TREM1, MYO1B, INMT, EHD2, EHD4, FCGBP, RPS27, CP, GUK1, DCN, PRDX1, CCN3, SEC61B, LTBP1, TPM3, MRPL52, CTSS, ANPEP, HMGB1, RRM2, RPL22L1, ATP5F1B, TYMP, LAMB2, COL4A1, NID2, YWHAG, TNFRSF12A, CYP1B1, HSP90AA1, RPL6, EGR1, PLOD2, ITM2B, GPX3, RPL41, RDH10, TUBA1A, KPNA2, CCN1, LAPTM5, ADAMTS1, HBA2, STC1, MCAM, RPL37, SURF4, C1QC, FLNB, SOD3, MRPL33, IFI30, IGFBP2, PLA2G2A, ADGRL4, LYZ, ITGB1, RPS24, VWF, HLA-DPA1, RNASE1, APOLD1, TUBA1B, IGFBP4, MSN, LTBP2, SUSD2, UGDH, MGLL, TUBB6, EMP3, ITGAV, ESAM, LGMN, FABP5, ITGA8, PTGS1, GNG5, PSMA2, RTRAF, SVIP, NES, MEDAG, TUBA1C, ACTG1, MT2A, FSCN1, DNAJC15, FASN, DYSF, RPS18, ADGRF5, EGFL7, PRG4, SERPINF1, CLU, FBLN1, UBL5, C11orf96, TMED9, HLA-DPB1, MMP2, S100A4, THBD, RAMP2, MGP, SULF2, ITGB5, ACTB, PGF, EEF1B2, SRM, ETS1, TFPI2, RPL17, NUPR1, HSPE1, PDGFB, RPL28, CALD1, PDIA3, RPL7A, CFH, POLR2L, ROBO4, ZFP36, HSPA5, COL15A1, HLA-DRB1, FTH1, CD93, SLC3A2, SERPINE1, H2AZ1, TMSB4X, SAA2, AKR1C1, RPL38, ALPL, PLTP, PNP, VSIG4, JAG1, PXDN, DKK3, ERH, LIF, ARHGDIB, KREMEN1, TPM2, CSPG4, PTBP1, C1QTNF1, SAT1, A2M, ACKR3, CXCL2, ATP5F1E, AOC3, CD44, HYAL2, GSN, ACTN1, NDUFAF3, SEM1, ALDH1A3, SPRY1, COL5A2, HNRNPA2B1, MT-ND4L, INSIG1, C3, SERPINB2, CCDC80, GRN, PRELP, MAFB, CALCRL, RPS6, RFLNB, SH3BGRL3, MYDGF, HSBP1, EIF4A1, PGK1, CPE, TNC, CYBA, ADH1B, MARCKS, SLC20A1, MT1M, MGST2, COX6A1, PTX3, DYNLL1, NAA38, C1orf54, RGCC, RPLP0, CCL14, COL3A1, LAIR1, SCD, SDF2L1, ADIRF, PSMA7, CXCL12, ARPC5L, CD151, HNRNPC, COL14A1, DUSP1, SNRPB, TAGLN, CCL2, ANGPTL4, CTSZ, IFITM3, COL6A2, CAV1, FIBIN, SEC61G, ADAMTS4, BACE2, NHERF2, HIF1A, APOD, SERF2, COX6C, FOS, FLNA, ARPC1B, RPL26, CTSD, RHOB, CD248, HBA1, EIF4A2, ERRFI1, CCNI, RPS26, WDR1, PGAM1, ARPC2, THY1, LSM7, CCDC3, PTP4A3, SELENON, NDRG1, RPLP2, IL11, CD59, HSPD1, ENG, NPDC1, RPS23, PTGS2, S1PR1, SULF1, S100A10, CRISPLD2, IFITM1, RARRES2, RPL39, S100A6, MFGE8, DPYSL2, PPP1CB, UAP1, KDELR2, CFL1, NPM1, NME1, PIM3, RPS15A, FBLIM1, EIF4EBP1, PPIB, TGM2, CTSC, LTBP4, AKR1C3, RAI14, SAA1, PLAC9, CIRBP, FYB1, RPS29, STAB1, GNG11, F13A1, MT-ND1, TIMM13, LGALS1, MT-ND2, MANF, ADAMTS9, ACVRL1, CDH5, RPL35A, MTHFD2, CD14, WSB1, ITGA6, AFAP1L1, HLA-DRA, STEAP1, LAPTM4B, SOX18, IL33, RPS3, SNRPG, IL1R1, FKBP1A, CLIC4, LOX, GGT5, PFN1, EFEMP1, NICOL1, BMP2, LUM, FGF7, MPRIP, S100A9, HAS1, SERPINA3, TUBB, CLDN5, MARCKSL1, RGS5, COX7B, MT-ATP8, CTSL, RPS7, PECAM1, HLA-C, ENO1, TIMP1, TOMM5, GASK1B, ELL2, MRPL17, FBN1, FLT1, PRSS23, YWHAH, VCP, MYL12A, PDIA6, SOD2, CD74, FCER1G, BTF3, NHP2, ANTXR1, GFPT2, CALU, FKBP5, ADAM15, OGN, FMOD, PTGES, FMO2, RPS8, TGFBR2, DNAJA1, PLAU, NAMPT, RBPMS, ADSS1, RPL32, PLXND1, CCT2, ADAMTS5, NBL1, TIMP2, AQP1, GPAM, BGN, MT-CO2, UBC, VAMP5, COL8A1, CKAP4
